Source: Rummagene, which extracts columns of genes from supplementary tables. Genes are given as human symbols even where the study used another organism, and not in the table's order.

Genes (5): ASTN2, FHL5, LRP1, PRDM16, SLC24A3
Column: 10194_2024_1870_MOESM1_ESM.pdf-12-Unnamed_4

Genes (20): ABCB5, ADAMTSL4, C2orf72, CALCB, FEZ1, ITPK1, MEF2D, PARD3B, PHACTR1, POLR1C, PPP4R3B, PRKG1, PYGB, RASSF5, SERPINE2, TLE2, TRPM8, WWOX, ZFP90, ZFPM2
Column: 10194_2024_1870_MOESM1_ESM.pdf-13-Unnamed_4

Paper: PMC11438044
